Paper: PMC4160109
Source: Rummagene, which extracts columns of genes from supplementary tables. Genes are given as human symbols even where the study used another organism, and not in the table's order.

Column: v1.xml-Table_4-Gene
Genes (6): CDH23 HCLS1 ABCC11 ROBO3 FAT1 ACIN1
